Paper: PMC11233361
Gene lists read by software from the paper's tables and supplementary files (Rummagene). Names were converted to human gene symbols, whatever the organism studied; row order is not kept.

Column: 415_2024_Article_12447.nxml-Table_1-Functional_Category
Genes (14): PRKN PINK1 SCO2 PANK2 OPA1 PLA2G6 VPS13D ATP5MC3 DNM1L SPG7 SERAC1 COQ8A WARS2 WFS1

Column: 415_2024_Article_12447.nxml-Table_1-Gene
Genes (6): FA2H NARS2 ATP5F1A MECR AR AFG3L2

Column: 415_2024_Article_12447.nxml-Table_2-Functional_category
Genes (38): TPK1 MECR AFG2A YME1L1 PNPT1 LYRM7 COQ4 ISCA2 ATP5PO SERAC1 MTFMT FDXR PLA2G6 TIMM50 WARS2 MRPS34 MDH2 LIPT2 GFM2 SLC25A42 COXFA4 ETHE1 COX10 NDUFAF5 SPG7 SARS2 NDUFAF6 FOXRED1 SEPSECS SLC19A3 BCS1L FA2H PDHA1 PANK2 DNAJC30 HIBCH NDUFA12 FBXL4

Column: 415_2024_Article_12447.nxml-Table_2-Gene
Genes (8): AR GFM1 C19orf12 ATP5F1E ALDH18A1 COASY ECHS1 CLPB
